Paper: PMC6527054
Gene lists read by software from the paper's tables and supplementary files (Rummagene). Names were converted to human gene symbols, whatever the organism studied; row order is not kept.

Column: OTT-12-3859-193616TS2.xlsx-Sheet1-Gene_names
Caption: shown in Table S1 and all identified proteins by LC-MS/MS analysis were shown in **Table S2**
Genes (279): A1BG A2M ACADVL ADGRB2 ADGRL1 AFM AGRN AGT AHSG ALCAM ALDOA ALDOC ALK AMBP APLP1 APLP2 APOA1 APOA2 APOA4 APOC3 APOD APOE APOH APP ART3 ASXL3 ATP5F1A ATP6AP1 ATRN AXL AZGP1 B2M B4GAT1 BASP1 BCAN C1QB C1QC C1R C1S C2 C3 C4A C4B C7 C9 CA1 CA3 CACNA2D1 CADM3 CADM4 CALM1 CBLN3 CD14 CD163 CD59 CD99L2 CDH13 CDH2 CDH4 CFB CFD CFH CFI CFL1 CGREF1 CHGA CHGB CHI3L1 CHL1 CLEC3B CLSTN1 CLSTN3 CLU CNDP1 CNTN1 CNTN2 COL18A1 COL1A1 COL1A2 COL6A1 CP CPE CPQ CRTAC1 CSF1 CSF1R CST3 CTSB CTSD CUTA DAG1 DKK3 DSC1 DSG1 DSP ECM1 ECM2 EFEMP1 ENDOD1 ENO1 ENO2 ENPP2 EPHA4 F12 F2 F5 FABP5 FBLN1 FBLN5 FCGBP FCGR3A FGA FGB FGG FN1 FSTL1 GAP43 GAPDH GC GDA GFRA2 GM2A GNPTG GOLM1 GOT1 GPR37 GPX3 H4C1 HBA1 HBB HPX HRG HSPA5 ICAM2 ICAM5 IGF2 IGFBP2 IGFBP3 IGFBP4 IGFBP6 IGFBP7 IGFBPL1 IGSF8 ITIH4 JUP KIFC3 KLK6 KNG1 KPRP L1CAM LCAT LDHB LGALS3BP LRG1 LSAMP LUM LYZ MB MCAM MEGF8 MMP2 MRM2 MYH10 MYH11 MYH9 MYO1C NCAM1 NCAM2 NCAN NDRG2 NEGR1 NELL2 NEO1 NFASC NICOL1 NPC2 NPTX1 NPTXR NRCAM NRXN1 NRXN2 NRXN3 NTM NUCB1 NUP188 OAF OGN OMG OPCML ORM1 ORM2 PAM PCOLCE PCSK1N PEBP1 PEBP4 PENK PGLYRP2 PI16 PIK3IP1 PKM PKP1 PLG PLTP PLXDC2 PODXL2 PRCP PROS1 PSAP PTGDS PTPRG PTPRN2 PTPRS PTPRZ1 QSOX1 RAD21 RBP4 RELN RGMA RGMB RNASE1 RNASE2 RNASET2 RTN4R S100A6 S100A9 SBSN SCG2 SCG3 SCG5 SELENBP1 SELENOP SELL SEMA7A SERPINA1 SERPINA3 SERPINA6 SERPINC1 SERPIND1 SERPINF1 SERPINF2 SERPING1 SERPINI1 SEZ6 SHISA6 SLITRK1 SOD1 SOD3 SORCS3 SPARC SPARCL1 SPATA20 SPOCK1 SPOCK2 SPP1 SPTAN1 ST6GAL2 SULF2 TEX2 TF THY1 TIMP1 TIMP2 TMEM132A TMEM198 TMOD3 TPI1 TPP1 TTR VCAN VGF VILL VSTM2A VTN WFIKKN2 YWHAB YWHAE YWHAG YWHAZ
